Paper: PMC9128268
Source: Rummagene, which extracts columns of genes from supplementary tables. Genes are given as human symbols even where the study used another organism, and not in the table's order.

Column: 12958_2022_Article_956.nxml--Gene_Name
Genes (5): ACTB, ATF4, DDIT3, HSPA5, UFL1
